Source: Rummagene, which extracts columns of genes from supplementary tables. Genes are given as human symbols even where the study used another organism, and not in the table's order.

Genes (7): AGRP DIO2 DIO3 LBR NPY NR3C2 VIP
Column: JNE-37-e70036.nxml-TABLE_2-Gene

Paper: PMC12145944
